Source: Rummagene, which extracts columns of genes from supplementary tables. Genes are given as human symbols even where the study used another organism, and not in the table's order.

Genes (60): AKIP1, AP1S1, ASTE1, C6orf47, CCDC9, CEP131, CHML, CHST10, CLCA1, CLN6, CNGB3, CNTFR, DDIT3, DDIT4, DGKH, EFNA3, ELOA2, EXOSC9, F12, F3, FBRS, FBXL15, FBXO5, FPGS, GDAP1, GTF2F2, H4C4, HDAC7, HMOX1, ITGA2, KCNN4, LHX6, LIN7B, LMNB1, LSM14B, MFSD11, MINDY3, MRM1, MT1H, NDE1, NOCT, NPM3, ORC1, PER3, PIK3R2, PITPNM1, PNRC1, PRKAB2, RAB3IL1, RELB, RGP1, RSPH14, STARD3, STK16, TCTN2, TRIB3, URB2, VPS33A, ZFP30, ZFP36
Column: PSP4-8-211-s002.xlsx-Table_2-Unnamed_1
Caption: 10 or higher; 64 such genes were identified, which can be found in Table **S2**  Table S2. Genes with a degree of 10 or higher in the drug–gene perturbation network and their associated Z‐scores  Click here for additional data file

Genes (10): CNTFR, F12, F3, GDAP1, HDAC7, KCNN4, LHX6, PIK3R2, PRKAB2, RELB
Column: PSP4-8-211-s003.xlsx-Sheet2-Table_S3_Lists_of_PubMed_identifiers_for_each_pair_of_gene-query_corresponding_to_Figure_5C
Caption: in our NID network are found in the context of these queries (see Table **S3**)  Table S3. Lists of PubMed identifiers for each pair of gene–query corresponding to Figure 5c  Click here for additional data file

Paper: PMC6482281
